Gene lists read by software from the paper's tables and supplementary files (Rummagene). Names were converted to human gene symbols, whatever the organism studied; row order is not kept.

Genes (796): ABCA13, ABCA2, ABCA6, ABCB11, ABCB8, ABCC2, ABCC5, ACAN, ACE2, ACLY, ACP4, ACSL6, ACSS3, ADAM8, ADAMTS10, ADAMTS2, ADAMTS7, ADAMTSL1, ADAR, ADCY8, ADCY9, ADD1, ADGRA2, ADGRV1, ADIPOR2, ADISSP, AFAP1L2, AGAP2, ALCAM, ALDH9A1, ALG6, ALOXE3, ALPK1, ANK3, ANKAR, ANKFN1, ANKMY1, ANKRD16, ANKRD30A, ANKRD30B, ANKRD52, ANKS6, ANXA6, APCS, ARFGEF2, ARHGAP21, ARHGAP23, ARHGEF10, ARHGEF17, ARID3C, ARL6IP1, ARL8B, ARSG, ASCC3, ASCL5, ASPSCR1, ATAD3A, ATG16L1, ATG2B, ATP10D, ATP2C1, ATP5PB, ATP8B1, BAHCC1, BAHD1, BBS4, BCKDK, BCL11A, BECN1, BMS1, BNIPL, BOD1L1, BPGM, BPIFB2, BRD10, BRINP2, C10orf90, C11orf52, C16orf54, C19orf33, C21orf58, C2orf80, C8orf76, C9orf57, CA1, CABP5, CACNA1C, CACNA1E, CACNA1F, CACNA2D3, CADPS2, CALN1, CAMSAP2, CAPN9, CARNS1, CCDC106, CCDC171, CCDC62, CCM2, CCP110, CCT6A, CCT7, CD109, CD1A, CD22, CD248, CD72, CD81, CDADC1, CDC42BPG, CDC42EP1, CDC45, CDC6, CDC73, CDH2, CDH5, CDHR2, CDK8, CDO1, CDON, CEP152, CEP170B, CEP290, CFAP46, CFAP57, CFAP61, CFAP74, CFTR, CGB1, CHPT1, CLEC2A, CLIP2, CLMB, CLN5, CLPSL1, CLUH, CNGB3, CNKSR1, CNOT3, CNTNAP4, COG4, COG5, COL11A1, COL13A1, COL18A1, COL22A1, COL23A1, COL4A2, COL5A3, COL6A2, COL7A1, CPS1, CRACDL, CRACR2B, CROCC, CSMD3, CSNK1G3, CSPP1, CSRP3, CTDSP1, CTNNA2, CUX1, CXCL8, CXCR3, CYFIP1, CYP19A1, CYP20A1, CYP3A5, CYP4F11, DACT1, DAO, DARS1, DAW1, DCDC1, DCDC2B, DCHS2, DCLRE1A, DCPH1, DDHD1, DDX10, DDX19B, DDX39A, DENND1C, DEPDC7, DGKB, DHX37, DHX8, DLAT, DLC1, DLGAP1, DMC1, DMGDH, DNAH14, DNAH5, DNAH7, DNAH8, DNAJB7, DNAJC16, DNAJC6, DOCK2, DONSON, DOT1L, DSCAML1, DST, DSTYK, DTNB, DTX3L, DUSP16, DYM, EFCAB12, EGFL6, EIF2AK3, EIF4A2, EIF4G2, ELMOD2, EML5, ENG, EP400, EPB41L2, EPC2, EPHA5, EPHB6, EPN1, EPRS1, ERAL1, ERLIN2, ERMN, ERN2, ERVV-2, ESCO2, ETHE1, EXOC7, EYS, FAM47A, FAM9C, FASN, FBN3, FBXL13, FBXO15, FES, FGD1, FGF11, FGF13, FGF6, FGFBP2, FGFR4, FH, FHL1, FLT1, FLT4, FLYWCH1, FNBP4, FOXK2, FOXO1, FREY1, FRY, FSIP2, GABRA4, GABRQ, GABRR1, GALNT17, GARIN3, GGA3, GGNBP2, GGT5, GGT6, GJA1, GLMP, GLT8D1, GLYATL3, GOLGB1, GOSR2, GPR135, GPR142, GPR179, GPR35, GPRC5A, GRIN2A, GRIP1, GRIP2, GRM5, GRN, GRWD1, GSDME, GSE1, GSG1L2, GSTCD, GTF2H3, GZMH, H2AC14, H3C2, H4C8, HACL2, HADHB, HAMP, HAPLN1, HARS2, HAUS1, HBB, HECTD4, HECW1, HELZ2, HERC3, HERC6, HGS, HIF3A, HIP1R, HIVEP3, HK1, HLTF, HMCN1, HNRNPA1, HNRNPUL1, HORMAD2, HOXB3, HPSE, HS6ST3, HSD3B1, HSF4, HSPA2, HSPA4L, ICAM3, ID3, IDI2, IFIT5, IGFN1, IGSF21, IGSF22, IGSF8, IHO1, IL17D, IL1RAPL1, IL40, ILDR1, IMMP2L, INSR, INTS13, IQGAP1, IRF2BP2, IRGC, IRX1, ITGA6, ITPR2, ITPRIPL2, JADE1, JARID2, KANK4, KAT6B, KCNG2, KCNN4, KCNQ2, KCNU1, KDM2B, KDM4E, KDR, KHDRBS1, KIF16B, KIF20B, KIF6, KIFC2, KLHL1, KLK10, KLRG2, KNTC1, KRT84, KRTAP5-2, LAIR1, LAMA1, LAMA3, LARS1, LDB3, LMBR1, LMNTD1, LMX1A, LMX1B, LOXHD1, LPCAT2, LRGUK, LRIF1, LRP1B, LRP2, LRRC36, LRRC70, LRRC71, LRRK1, LRRK2, LRTM3, LSM12, LTBP1, LTBP2, LY6K, MAGEH1, MANBA, MAP1A, MAP4K3, MAP4K4, MAPK8IP2, MARF1, MATN2, MATN4, MATR3, MCC, MED13, MED23, MED9, MEGF9, MEI1, MESD, METTL5, MFSD2B, MGAT4C, MGRN1, MIF4GD, MIP, MIPEP, MKRN1, MLF2, MLNR, MLPH, MND1, MORC1, MORC2, MOV10, MRGPRF, MROH5, MRPL4, MRPL43, MRPS27, MTA3, MTTP, MUC19, MYH15, MYH3, MYO16, MYO18B, MYO1E, NAAA, NAV2, NBEAL1, NBPF1, NBPF10, NBR1, NCOA7, NEDD1, NFATC1, NFATC2, NFIX, NFKBIZ, NHLRC3, NIBAN3, NID1, NISCH, NLRP1, NLRP3, NOL4L, NOLC1, NOMO1, NOS1, NPHP3, NPHS1, NPL, NPPB, NPR2, NRXN1, NSMCE2, NSUN6, NUDT10, NUDT11, NUMA1, NUP210L, NUS1, NVL, NWD2, NXT2, OAZ2, OBSCN, ODF2L, OGDHL, OPALIN, OPN4, OR2T6, OR4K13, OR4K14, OR51A7, OR51F1, OR51F2, OR5AP2, OR6B2, OR8H2, ORAI1, ORM2, OSM, OTOG, OTOGL, P2RX6, PACS1, PADI6, PAPPA, PAPPA2, PCCB, PCDH20, PCDH9, PCDHA11, PCDHB12, PCDHGA11, PCDHGC5, PCK2, PCM1, PCMTD1, PDCD6IP, PDE1B, PDGFB, PDZRN3, PEG3, PELP1, PEX5, PGP, PHF20L1, PICALM, PID1, PIDD1, PIK3C2B, PKP1, PLA2G6, PLCG2, PLD2, PLEC, PLEKHA5, PMM1, POC5, POMGNT1, POMT1, PPIP5K2, PPP2R3A, PPP6R1, PRAF2, PRDM14, PREX1, PREX2, PRG4, PRICKLE2, PRKAR2A, PRKCD, PRKCQ, PRKN, PRLHR, PROM1, PROM2, PRPF3, PRR12, PRR22, PRR29, PRR35, PRR5L, PRSS58, PRUNE2, PSMA8, PSMF1, PSPC1, PTGS2, PTH2R, PTPN6, PTPRG, PTPRJ, PTPRQ, PUM1, PXDNL, PYGB, PYGM, PYROXD1, R3HDM1, RAB9B, RABL6, RAD18, RALGDS, RALGPS1, RANBP2, RAPGEF3, RARRES2, RASA3, RASGEF1A, RBBP4, RBBP8, RBM24, RBM39, RBMXL3, RELB, RERE, RGPD3, RHOJ, RIOK2, RIOK3, RIPOR2, RND1, RNF139, RNF169, ROBO2, RP1, RPH3A, RREB1, RSBN1, RSRC1, RTL8A, RUBCN, RUNX1T1, RYR1, SAMD8, SCG5, SCN1A, SCN5A, SCP2, SCRG1, SEC23IP, SEL1L2, SELE, SETD1B, SETX, SH2D3C, SHISA8, SHOC1, SHROOM4, SIRT5, SKOR2, SLAIN1, SLAMF1, SLAMF6, SLC12A7, SLC13A1, SLC1A3, SLC1A7, SLC22A16, SLC22A31, SLC26A3, SLC30A5, SLC35F3, SLC37A1, SLC41A2, SLC4A4, SLC6A18, SLC7A14, SLC9A5, SLC9A6, SLC9C2, SLCO6A1, SLF2, SLIT3, SLX4, SMARCA5, SMC5, SMG7, SNAPC4, SNED1, SNTG2, SOCS2, SOCS5, SORCS2, SPAG7, SPATA31E1, SPDL1, SPEF2, SREBF2, SRRM2, SRRT, SSC5D, SSR4, ST6GAL2, STAT1, STAT2, STK11IP, STK32B, STKLD1, STRN3, SULT1C3, SUPT16H, SUSD3, SV2C, SWT1, SYCE1, SYCP1, TAF6, TAFA5, TANC2, TAOK2, TASOR2, TBC1D21, TBC1D9B, TBCK, TBX21, TCERG1, TCIRG1, TCP11L1, TEKT1, TEX13C, TFAP2D, TFDP1, TFEB, THNSL1, TIAM1, TIPE1, TIRAP, TLE3, TM6SF1, TMED9, TMEM131, TMEM132A, TMEM268, TMPO, TMTC2, TNFAIP8, TNIK, TNIP1, TNNI2, TNRC6A, TOM1L1, TP53BP1, TP53I11, TP73, TPBGL, TPP2, TRIB2, TRIM38, TRIP11, TRPV2, TSNAXIP1, TSPAN15, TSPAN16, TSPEAR, TSPY2, TSPYL5, TSR1, TTC17, TTC23, TTC39A, TTC9, TTN, TUBGCP6, TXNDC17, TXNRD2, UBR4, UGCG, UNC5D, USP1, USP28, USP43, USP9Y, UTP18, VAT1, VIL1, VPS35, VPS41, VSTM2A, VWA5B1, WASL, WDFY3, WDR11, WDR36, WDR64, WDR7, WFIKKN1, WNT8B, WSB1, WWC2, XKR4, XKR5, XPNPEP1, XPO6, XRN2, YJEFN3, ZAP70, ZBTB17, ZC3H7A, ZFHX4, ZFP91, ZFYVE19, ZFYVE26, ZIC3, ZNF18, ZNF208, ZNF256, ZNF283, ZNF337, ZNF410, ZNF462, ZNF469, ZNF507, ZNF514, ZNF525, ZNF555, ZNF584, ZNF676, ZNF724, ZNF729, ZNF839, ZNF85, ZWINT, ZZZ3
Column: mmc1.xlsx-C_WES_mutations-ABCC2

Genes (780): ABCA13, ABCA2, ABCA6, ABCB11, ABCB8, ABCC2, ABCC5, ACAN, ACE2, ACLY, ACP4, ACSL6, ACSS3, ADAM8, ADAMTS10, ADAMTS2, ADAMTS7, ADAMTSL1, ADAR, ADCY8, ADCY9, ADD1, ADGRA2, ADGRV1, ADIPOR2, ADISSP, AFAP1L2, AGAP2, ALCAM, ALDH9A1, ALG6, ALOXE3, ALPK1, ANKAR, ANKFN1, ANKMY1, ANKRD16, ANKRD30A, ANKRD30B, ANKRD52, ANKS6, ANXA6, APCS, ARFGEF2, ARHGAP21, ARHGEF10, ARHGEF17, ARID1A, ARID3C, ARL8B, ARSG, ASCC3, ASCL5, ASPSCR1, ATAD3A, ATCAY, ATG16L1, ATG2B, ATM, ATP10D, ATP2C1, ATP5PB, BAHD1, BAP1, BBS4, BCKDK, BCL11A, BCL11B, BECN1, BMS1, BNIPL, BOD1L1, BPGM, BPIFB2, BRAF, BRD10, BRINP2, C10orf90, C11orf52, C16orf54, C21orf58, C2orf80, C8orf76, C9orf57, CA1, CABP5, CACNA1C, CACNA1E, CACNA1F, CACNA2D3, CADPS2, CALN1, CAMSAP2, CAPN9, CCDC106, CCDC171, CCDC62, CCDC91, CCM2, CCP110, CCT6A, CCT7, CD109, CD1A, CD22, CD248, CD72, CD81, CDADC1, CDC42BPG, CDC42EP1, CDC45, CDC6, CDC73, CDH2, CDH5, CDHR2, CDK8, CDKN2A, CDO1, CDON, CEP152, CEP170B, CEP290, CFAP46, CFAP57, CFAP61, CFAP74, CFTR, CHPT1, CLEC2A, CLIP2, CLMB, CLN5, CLPSL1, CLUH, CNGB3, CNKSR1, CNOT3, CNTNAP4, COG4, COG5, COL11A1, COL13A1, COL18A1, COL22A1, COL23A1, COL4A2, COL5A3, COL6A2, COL7A1, CPS1, CRACDL, CROCC, CSMD3, CSNK1G3, CSPP1, CSRP3, CTDSP1, CTNNA2, CUX1, CXCL8, CXCR3, CYP19A1, CYP20A1, CYP3A5, CYP4F11, DACT1, DAO, DARS1, DAW1, DCDC1, DCDC2B, DCHS2, DCLRE1A, DCPH1, DDHD1, DDX10, DDX39A, DENND1C, DEPDC7, DGKB, DHX37, DHX8, DLAT, DLC1, DLGAP1, DMC1, DMD, DMGDH, DNAH14, DNAH5, DNAH7, DNAH8, DNAJB7, DNAJC16, DNAJC6, DOCK2, DONSON, DSCAML1, DST, DSTYK, DTNB, DTX3L, DUSP16, DYM, EFCAB12, EGFL6, EIF2AK3, EIF4A2, EIF4G2, ELMOD2, EML5, ENG, EP400, EPB41L2, EPC2, EPHA5, EPHB6, EPN1, EPRS1, ERAL1, ERLIN2, ERMN, ERN2, ERVV-2, ESCO2, ESR1, ETHE1, EXOC7, EYS, FAM47A, FAM9C, FASN, FBN3, FBXL13, FBXO15, FES, FGD1, FGF13, FGF6, FGFBP2, FGFR2, FGFR3, FGFR4, FH, FHL1, FLT1, FLT4, FLYWCH1, FNBP4, FOXK2, FOXO1, FREY1, FRY, FSIP2, GABRA4, GABRR1, GALNT17, GARIN3, GARS1, GGA3, GGT5, GGT6, GJA1, GLMP, GLT8D1, GLYATL3, GOLGB1, GPR135, GPR142, GPR35, GPRC5A, GRIN2A, GRIP1, GRIP2, GRM5, GRN, GRWD1, GSDME, GSE1, GSG1L2, GTF2H3, GZMH, H1-2, H4C8, HACL2, HADHB, HAMP, HAPLN1, HARS2, HAUS1, HBB, HECTD4, HECW1, HELZ2, HERC3, HERC6, HGS, HIF3A, HIP1R, HIVEP3, HK1, HLTF, HMCN1, HNRNPA1, HNRNPUL1, HORMAD2, HPSE, HS6ST3, HSD3B1, HSPA2, HSPA4L, ICAM3, ID3, IDH2, IDI2, IFIT5, IGFN1, IGSF21, IGSF22, IGSF8, IHO1, IL17D, IL1RAPL1, IL40, ILDR1, IMMP2L, INSR, INTS13, IQGAP1, IRF2BP2, IRGC, IRX1, ITGA6, ITPR2, JADE1, JARID2, KANK4, KAT6B, KCNG2, KCNN4, KCNQ2, KCNU1, KDM2B, KDM4E, KDR, KHDRBS1, KIF16B, KIF20B, KIF6, KIFC2, KLHL1, KLK10, KLRG2, KMT2C, KMT2D, KNTC1, KRAS, KRT84, KRTAP5-2, LAIR1, LAMA1, LAMA3, LARS1, LDB3, LMBR1, LMNTD1, LMX1A, LMX1B, LOXHD1, LPCAT2, LRGUK, LRIF1, LRP1B, LRP2, LRRC36, LRRC70, LRRC71, LRRK1, LRRK2, LSM12, LTBP1, LY6K, MAGEH1, MANBA, MAP1A, MAP4K3, MAPK8IP2, MARCHF2, MATN2, MATN4, MATR3, MCC, MECOM, MED13, MED23, MED9, MEGF9, MEI1, MESD, METTL5, MFSD2B, MGAM, MGAT4C, MGRN1, MIF4GD, MIP, MIPEP, MKRN1, MLF2, MLNR, MLPH, MMP26, MND1, MORC1, MORC2, MOV10, MRGPRF, MROH5, MRPL4, MRPL43, MRPS27, MTA3, MTOR, MUC19, MYH15, MYH3, MYO16, MYO18B, MYO1E, NAAA, NAV2, NBEAL1, NBPF1, NBR1, NCOA7, NCOR1, NEDD1, NFATC1, NFATC2, NFIX, NFKBIZ, NHLRC3, NIBAN3, NID1, NISCH, NLRP1, NLRP3, NMRK2, NOL4L, NOLC1, NOMO1, NOS1, NOTCH2, NPHP3, NPHS1, NPL, NPPB, NPR2, NRXN1, NSMCE2, NSUN6, NUDT10, NUDT11, NUMA1, NUP210L, NUS1, NVL, NWD2, NXT2, OBSCN, ODF2L, OGDHL, OPALIN, OPN4, OR2T6, OR4K14, OR51A7, OR51F2, OR5AP2, OR6B2, OR8H2, ORM2, OSM, OTOG, OTOGL, P2RX6, PACS1, PAPPA, PAPPA2, PCCB, PCDHA11, PCDHB12, PCDHGC5, PCM1, PCMTD1, PDCD6IP, PDE1B, PDGFB, PDZRN3, PEG3, PELP1, PEX5, PGP, PHF20L1, PICALM, PID1, PIDD1, PIK3C2B, PKP1, PLA2G6, PLCG1, PLCG2, PLD2, PLEC, PLEKHA5, PMM1, POC5, POMGNT1, POMT1, PPIP5K2, PPP2R3A, PPP6R1, PRAF2, PRDM14, PREX1, PREX2, PRG4, PRICKLE2, PRKAR2A, PRKCD, PRKCQ, PRKN, PRLHR, PROM1, PROM2, PRPF3, PRR12, PRR29, PRR35, PRR5L, PRSS58, PRUNE2, PSMA8, PSMF1, PSPC1, PTGS2, PTH2R, PTPN6, PTPRG, PTPRJ, PTPRQ, PUM1, PXDNL, PYGB, PYGM, PYROXD1, R3HDM1, RAB9B, RABL6, RAD18, RAD50, RALGDS, RALGPS1, RANBP2, RARRES2, RASA3, RASGEF1A, RBBP4, RBBP8, RBM10, RBM24, RBM39, RBMXL3, RELB, RERE, RGPD3, RHOJ, RIOK2, RIOK3, RIPOR2, RND1, RNF139, RNF169, ROBO2, RP1, RPH3A, RREB1, RSBN1, RSRC1, RTL8A, RUBCN, RUNX1T1, RYR1, SAMD8, SCG5, SCN1A, SCN5A, SCRG1, SEC23IP, SEL1L2, SELE, SETD1B, SETX, SF3B1, SH2D3C, SHISA8, SHOC1, SHROOM4, SIRT5, SKOR2, SLAIN1, SLAMF1, SLAMF6, SLC12A7, SLC13A1, SLC1A3, SLC1A7, SLC22A16, SLC22A31, SLC26A3, SLC35F3, SLC37A1, SLC41A2, SLC4A4, SLC6A18, SLC7A14, SLC9A5, SLC9A6, SLC9C2, SLCO6A1, SLF2, SLIT3, SLX4, SMAD4, SMARCA5, SMC5, SMG7, SNAPC4, SNED1, SNTG2, SOCS2, SOCS5, SORCS2, SPAG7, SPATA31E1, SPDL1, SPEF2, SRRM2, SRRT, SSC5D, SSR4, ST6GAL2, STAT1, STAT2, STK11IP, STK32B, STKLD1, STRN3, SULT1C3, SUPT16H, SUSD3, SV2C, SWT1, SYCE1, SYCP1, TAB1, TAF6, TAFA5, TANC2, TAOK2, TASOR2, TBC1D21, TBC1D9B, TBCK, TBX21, TCERG1, TCIRG1, TCP11L1, TEKT1, TFAP2D, TFDP1, TFEB, THNSL1, TIAM1, TIPE1, TIRAP, TLE3, TMED9, TMEM131, TMEM132A, TMEM268, TMPO, TMTC2, TNFAIP8, TNIK, TNIP1, TNNI2, TNRC6A, TOM1L1, TP53, TP53I11, TP73, TPBGL, TPP2, TRIB2, TRIM38, TRIP11, TRPV2, TSC2, TSNAXIP1, TSPAN15, TSPAN16, TSPEAR, TSPY2, TSPYL5, TSR1, TTC17, TTC23, TTC39A, TTC9, TUBGCP6, TXNDC17, TXNRD2, UBR4, UGCG, USP1, USP28, USP43, USP9X, USP9Y, UTP18, VAT1, VIL1, VPS35, VPS41, VSTM2A, WASL, WDFY3, WDR11, WDR36, WDR64, WDR7, WFIKKN1, WNT8B, WSB1, WWC2, XPNPEP1, XPO6, XRN2, YJEFN3, ZAP70, ZBTB17, ZC3H7A, ZFHX4, ZFYVE19, ZFYVE26, ZIC3, ZNF18, ZNF208, ZNF256, ZNF283, ZNF337, ZNF410, ZNF462, ZNF469, ZNF475, ZNF507, ZNF514, ZNF525, ZNF555, ZNF584, ZNF676, ZNF724, ZNF729, ZNF839, ZNF85, ZWINT, ZZZ3
Column: mmc1.xlsx-C_WES_mutations-ENSG00000023839

Paper: PMC12861650
